Paper: PMC10069868 (part 5 of 6)
Gene lists read by software from the paper's tables and supplementary files (Rummagene). Names were converted to human gene symbols, whatever the organism studied; row order is not kept.

Column: elife-79925-supp4.xlsx-supplementary_file_4c-gene
Genes (1374): A2M AADAT AAK1 ABCA8 ABCB6 ABHD2 ABHD8 ABRAXAS1 ABTB2 ACAP3 ACOT11 ACP3 ACSF2 ACSL1 ACTA2 ACTC1 ACVR1 ACVR1C ADA2 ADAM12 ADAMTS1 ADAMTS9 ADAMTSL2 ADAMTSL4 ADARB1 ADCY3 ADCY6 ADGRD1 ADH1B ADI1 ADIPOR1 ADORA1 ADRB2 AEBP1 AEBP2 AEN AGL AGMAT AGPAT4 AHDC1 AHNAK2 AIDA AKAP6 AKT1S1 ALCAM ALDH2 ALDH3B1 ALPK1 ALPK2 ALPL AMOTL2 ANGPTL6 ANK3 ANKHD1 ANKIB1 ANKRD13D ANKRD18B ANKRD28 ANKRD6 ANO1 ANPEP ANXA3 AOC3 AP1M2 AP1S2 AP2A2 APC APCDD1L APLP2 APOD APTX AQP1 ARAP2 ARAP3 ARFGEF1 ARFGEF2 ARHGAP20 ARHGAP29 ARHGAP31 ARHGAP33 ARHGAP4 ARHGEF25 ARHGEF28 ARID5A ARL5A ARL6IP5 ARL6IP6 ARPC1A ARRB1 ARRB2 ASAP1 ASB13 ASPA ATAD3C ATG16L1 ATP1B1 ATP2C1 ATP6V0A4 ATP6V1G1 ATR ATRNL1 AURKB B3GNT9 B4GALNT4 B4GALT1 B4GALT3 B4GALT6 BAIAP3 BARX2 BASP1 BCL3 BCL7A BCL9 BLMH BMP2K BMP6 BMP8B BMPR1B BNC2 BOC BORCS5 BRAF BTBD19 BUB1B BZW2 C10orf71 C12orf57 C12orf75 C1orf115 C1orf74 C20orf96 C2orf68 C3orf52 C4A C5AR2 C6orf141 C7 C9orf40 C9orf50 CA9 CAB39L CACNA1C CADPS CALD1 CANT1 CAPN2 CAPN6 CARD11 CARNS1 CASKIN1 CASP3 CBX4 CCDC102A CCDC106 CCDC142 CCDC167 CCDC180 CCDC186 CCDC28B CCDC32 CCDC34 CCDC51 CCDC78 CCDC85C CCDC88A CCDC9B CCNA2 CCNH CCT7 CD1D CD46 CD58 CD82 CD9 CD99L2 CDC20 CDC25B CDC42EP1 CDC42EP3 CDC50B CDC5L CDC7 CDH13 CDH15 CDH3 CDKN2D CDO1 CDR2L CDT1 CEACAM19 CELF4 CELSR2 CENPB CENPU CENPVL3 CEP112 CEP126 CEP55 CEP70 CEP85L CERS6 CES4A CFAP107 CFAP20DC CGN CHAD CHD1L CHD5 CHD7 CHI3L1 CHID1 CHM CHODL CHORDC1 CHST1 CHST6 CHSY3 CILP2 CKAP2L CKLF CLDN7 CLEC3B CLGN CLIP2 CLN8 CLTB CLTCL1 CLU CMKLR1 CNN2 CNN3 CNPY4 CNRIP1 CNST CNTN6 COL10A1 COL12A1 COL14A1 COL15A1 COL16A1 COL18A1 COL24A1 COL25A1 COL3A1 COL4A1 COL4A2 COL7A1 COL8A2 COLEC12 COLGALT1 COMMD1 COMP COX17 COX20 COX7A2L COX7B COXFA4L2 CPA4 CPNE5 CPSF2 CPSF6 CPT2 CRACR2A CRAMP1 CREB1 CREBL2 CRHBP CRIP2 CRIP3 CRTC1 CRYZ CRYZL2P-SEC16B CSNK2B CTC1 CTDNEP1 CTHRC1 CTSB CTSC CTXN1 CTXND1 CUBN CUL1 CYB5R2 CYFIP2 CYGB CYP19A1 CYRIA CYRIB CYS1 CYSLTR1 CYTH1 CYTH2 CYTL1 DAAM2 DACT1 DALRD3 DAPK2 DBI DCAF15 DCBLD1 DCHS2 DCLK2 DCXR DDA1 DDAH1 DDHD1 DDR1 DDX39A DDX50 DDX60 DEGS1 DEPTOR DGKI DGLUCY DHRS13 DIP2B DISP1 DIXDC1 DKK1 DKK3 DLX3 DLX5 DNAH17 DNAJC6 DNM1 DNM3 DNMT1 DOCK4 DRAXIN DROSHA DSC2 DSCAML1 DSCC1 DSE DTX3 DUSP2 DUSP6 DUSP7 DUT DYNC2LI1 DYRK2 E2F1 E2F7 EBF4 ECE2 EDA2R EDEM3 EEA1 EEF2 EEF2KMT EEIG2 EFHD2 EFR3B EGR1 EGR2 EGR3 EHHADH EIF2AK3 EIF4E3 EIF4EBP1 EIF4G3 EIF5A2 ELF1 ELK3 ELMO1 EMID1 EMILIN3 EML6 EMP1 EN2 ENKUR ENPP1 ENPP2 EPDR1 EPHB1 EPHB2 EPHB6 EPHX1 EPS15L1 EPSTI1 ERCC3 ERF ERG28 ERI2 ERICH5 ESPNL ESYT1 ETFA ETHE1 ETV1 ETV5 EXOC6B EXOSC10 EXOSC5 F10 F2R F3 F7 FAAP20 FABP5 FAIM2 FAM117B FAM177B FAM216A FAM234B FAM43B FANCI FAP FAR2 FARSB FAT1 FBL FBLN1 FBLN7 FBRS FBXO16 FBXO31 FGD3 FGD4 FGD6 FGF1 FGF13 FGF18 FGF2 FGFBP2 FHL2 FHOD1 FIRRM FLII FLNB FMNL3 FMO5 FN1 FNDC1 FNIP2 FNTA FOLR1 FOXA2 FOXO1 FOXP2 FRAT2 FRMPD3 FXYD2 FXYD3 FXYD5 FXYD6 FYN FZD6 GABRE GAL GALE GALNS GALNT10 GALNT16 GALNT18 GAS2 GATA2 GATA6 GATD1 GBA1 GBP1 GBP3 GCLM GDF6 GDF7 GFOD1 GGN GLI2 GLIPR1 GLIS2 GLP2R GLT1D1 GLT8D2 GMIP GMPR GNB5 GNE GNG12 GOLM1 GPC4 GPR137C GPR143 GPR156 GPR161 GPR173 GPR27 GPR39 GPR68 GPR75 GPX4 GRAMD1A GREM1 GRIK2 GSDMC GSDMD GSE1 GSKIP GSR GTF2E2 GYG2 GYPC HACD4 HAUS4 HCFC1 HELLS HEXB HEY2 HEYL HHIPL1 HIBADH HIVEP2 HLA-E HMBS HMGA2 HMGCR HMX1 HOOK2 HOPX HOXB6 HPS3 HRCT1 HRH1 HS3ST2 HSBP1L1 HSD17B4 HSD3B7 HSDL2 HSP90B1 HSPA12A HSPA12B HSPB7 HTATIP2 HTRA1 HTRA3 IDS IFITM10 IFT140 IGF2BP1 IGFBP2 IGFN1 IGSF9B IKBIP IKBKB IL10 IL17B IL1RAP IMPDH1 ING1 INIP INPP4B INSC INTS11 INTS3 INTS6 IPO9 IQCK IQCN IRF6 IRX1 ISL2 ISLR ITGB2 ITGBL1 ITPRIPL2 JAM2 JDP2 JMJD7-PLA2G4B JPT2 JUND KANK2 KAT8 KATNB1 KCNH2 KCNK2 KCNN3 KCTD17 KCTD20 KCTD4 KCTD5 KCTD6 KDM5B KDSR KIAA0930 KIAA1217 KIAA1549 KICS2 KIF14 KIF18B KIF21A KIF3A KIFC3 KLF12 KLF2 KLF7 KLHL29 KLHL8 KPNA4 KRT17 KRT8 L3MBTL1 L3MBTL4 LAMB3 LAMC2 LAPTM4A LARP1B LCA5 LCLAT1 LCN2 LCTL LDLRAD2 LDLRAP1 LDOC1 LEAP2 LEF1 LEMD2 LETM1 LETM2 LGALS3 LGI4 LGR6 LHFPL1 LIFR LIMS1 LMBRD1 LMF2 LMTK3 LMX1B LNP1 LOX LPAR3 LPCAT4 LPIN1 LPIN3 LRIG1 LRIG3 LRP12 LRP2BP LRP4 LRRC37A3 LRRC66 LRRC75B LSR LSS LTA4H LTB4R LTBP2 LTBP3 LTBP4 LTK LUC7L LURAP1L LVRN LYRM1 LZTR1 MAD2L1 MAFA MAGED2 MAMLD1 MAN2A1 MAN2C1 MAOB MAP1LC3B MAP2K3 MAP2K7 MAP3K2 MAP3K9 MAPK7 MARS2 MAST3 MASTL MBD6 MBNL2 MCC MCF2 MCL1 MCTP2 MCUB MDFIC MDN1 MECOM MEDAG MEF2A MERTK MET METTL15 METTL5 METTL8 MFAP5 MFSD11 MGME1 MGST1 MGST3 MIB2 MID1IP1 MIER1 MIER3 MINPP1 MKNK2 MLF1 MMP17 MMP23B MMP3 MOB3A MOB3B MOB3C MORC4 MPDZ MPHOSPH10 MPP2 MPP3 MPRIP MPZL2 MPZL3 MRI1 MRPL4 MRPL41 MRPL53 MRPS33 MSANTD2 MSH6 MSMO1 MT1F MT2A MTA1 MTERF4 MTMR2 MTMR3 MTMR7 MTTP MUC5B MX1 MXRA8 MYBL1 MYBPC1 MYCL MYL6B MYO1E MYO1F MYO5C MYO9A MYOM3 MYRIP MZF1 NAA50 NACC1 NAGPA NALCN NAP1L5 NASP NBEAL2 NCALD NCAPH2 NCDN NCKIPSD NDP NDST2 NDST3 NDUFA2 NDUFAF1 NDUFB2 NDUFC2 NDUFS1 NDUFS5 NECAP1 NECTIN4 NEK6 NEK7 NEXN NFATC1 NFE2L2 NFIB NFIX NFKB1 NFKB2 NFKBIZ NGF NHERF1 NHSL1 NIM1K NIPAL2 NIPSNAP3A NLRP1 NME4 NMNAT2 NOAZFP NOP10 NOP53 NPEPL1 NPFF NPIPA1 NPLOC4 NPR3 NPTXR NR2F2 NR5A2 NREP NRIP3 NRP2 NSMAF NSMCE4A NT5C3A NT5DC3 NT5M NTAN1 NUDT16L1 NUMA1 NUP50 NUP54 NUP85 NXPH3 OAS2 OCA2 ODAD1 OLFML2A OLFML3 OPLAH OPRD1 ORAI2 OSR1 OSTM1 OTUB2 OXCT1 OXNAD1 P2RX1 P2RY1 P3H2 P4HA2 PALD1 PALLD PANK3 PAPOLG PAPPA PAPSS1 PAQR3 PARD3 PARP15 PARP8 PARVB PBDC1 PCCB PCDH1 PCDH17 PCDH7 PCDHGA9 PCIF1 PCNX1 PCOLCE PCYOX1L PDE1C PDE3A PDE4DIP PDGFRB PDIK1L PDLIM7 PDZD7 PDZRN3 PEA15 PEG10 PEMT PENK PEX2 PFKP PGBD5 PGM2L1 PHB1 PHF1 PHF2 PHF7 PHGDH PHLDB1 PHLPP1 PHOSPHO1 PHYHIP PIANP PIEZO2 PIGP PIH1D2 PIMREG PITHD1 PITX3 PIWIL4 PKD1L1 PKN1 PKN3 PKNOX2 PKP1 PKP4 PLA2G6 PLAT PLAU PLCB3 PLD6 PLEKHA4 PLEKHG4B PLEKHO1 PLEKHO2 PLOD2 PLP2 PLPP1 PLPP3 PLSCR4 PLXDC2 PLXNB3 PM20D2 PMP2 PNKD PNMA8A PNP PNRC2 PODXL POLE POLE3 POLR2F POP1 POU2F3 PPARA PPM1L PPM1M PPOX PPP1R14C PPP1R1C PPP1R3G PPP2R2A PPP2R3A PRAF2 PRCP PRDM4 PRDM6 PRDX6 PRG4 PRKAR2B PRKG1 PRMT5 PROSER2 PRP4K PRPF6 PRR14 PRR3 PRSS23 PRSS27 PRUNE1 PSD3 PSIP1 PSMB2 PSMB9 PSMC1 PSMD7 PTCH1 PTGER4 PTGFRN PTGIR PTGS1 PTK2 PTK7 PTMA PTMS PTPN13 PTPRE PTPRN2 PTPRU PTTG1IP PXDN PXK PXMP2 PXN PYCARD PYGM QPCT R3HDM1 RAB11FIP3 RAB11FIP4 RAB27B RABEP2 RABGEF1 RACGAP1 RAI14 RALGPS2 RAMP1 RAP2C RAPGEF3 RASA4 RASGEF1A RASGEF1B RASGRF2 RASSF1 RASSF4 RBMS2 RBP1 RBPMS RCL1 RCN1 RCSD1 RDH10 REC8 REEP5 REEP6 RELB REPS2 RFC2 RFC5 RFX1 RFX8 RGCC RGMA RGS16 RGS9 RHBDL2 RHOB RHOJ RHPN2 RILPL2 RIMS3 RIN2 RIOK3 RIPK2 RIPOR2 RIPPLY3 RMDN1 RMND5B RNF14 RNF175 RNF182 RNF19B RNF213 RNF41 RNF8 RPL15 RPL37A RRN3 RSL24D1 RTL1 RTL3 RTN4IP1 RTN4R RTN4RL1 RUBCN RUNX2 RUNX3 RUVBL1 RWDD2A RXRA S100A3 S100A6 S100P SACK1D SACS SALL2 SAMHD1 SAP30BP SAP30L SAPCD1 SCARA3 SCNN1G SCO1 SCUBE1 SDC1 SDC3 SDS SELENBP1 SELENOP SELENOW SEM1 SEMA3A SEMA3C SEMA3D SEMA5A SEMA6A SERPINE1 SERPINI1 SERTAD4 SESN1 SESTD1 SETDB1 SF3A2 SF3B6 SFRP1 SFXN3 SGCE SGIP1 SGK1 SGO2 SH3BGRL3 SH3D19 SH3GLB2 SH3KBP1 SH3TC2 SHC1 SHISA5 SIAH1 SIAH2 SIL1 SIN3A SIPA1L2 SIPA1L3 SLC13A4 SLC13A5 SLC15A1 SLC17A9 SLC22A4 SLC25A10 SLC25A13 SLC25A38 SLC27A2 SLC29A1 SLC35G2 SLC38A1 SLC38A4 SLC38A9 SLC39A11 SLC41A3 SLC44A2 SLC46A3 SLC48A1 SLC50A1 SLC6A12 SLC6A6 SLC6A8 SLC6A9 SLC7A8 SLCO3A1 SLFN12 SLIRP SLIT3 SLITRK4 SMAD7 SMARCC2 SMARCD3 SMC2 SMC3 SMC4 SMC5 SMIM14 SMIM29 SMOC1 SMPD3 SNCG SNRK SNTB1 SNUPN SNX24 SNX30 SOCS3 SOCS5 SOX11 SOX12 SPACA6 SPAG1 SPATA13 SPATS2L SPHK1 SPINK5 SPOCK3 SPOPL SPRING1 SPRY2 SPSB3 SPSB4 SPTBN1 SPTBN5 SPTLC3 SREK1 SRP19 SRRM2 SSB SSBP1 SSBP4 SSTR2 ST3GAL5 ST6GAL2 ST6GALNAC3 STAC2 STARD13 STAT5B STX1A SULF1 SULF2 SYDE1 SYF2 SYNC SYNE4 SYT17 SYTL4 TACSTD2 TAF10 TAF1C TAGLN2 TALDO1 TANC1 TBC1D12 TBC1D19 TBC1D22B TBC1D31 TBC1D4 TBC1D7 TBC1D8B TC2N TCF7 TCTN1 TDRD9 TDRP TENM4 TEX14 TFCP2L1 TFE3 TFEB TGFA TGFB3 TGFBR3L TGIF1 TGM2 THAP11 THBS2 THNSL2 THOC6 THY1 TIE1 TIFA TIGD4 TIMM50 TIMM8B TIMP2 TINAGL1 TLCD1 TLN2 TMA7 TMCC2 TMEM106A TMEM132A TMEM132B TMEM164 TMEM179B TMEM217 TMEM245 TMEM250 TMEM255B TMEM47 TMEM60 TMEM63C TMEM98 TMPPE TMTC1 TMTC2 TMUB1 TNFAIP8 TNFSF10 TNMD TNS2 TOE1 TOLLIP TOP3A TPBG TPI1 TPM4 TRAF3 TRAF4 TRAM1 TRAM1L1 TRERF1 TREX2 TRIB1 TRIB2 TRIM38 TRIM46 TRIM59 TRIM62 TRIM7 TRPV1 TRPV4 TSC2 TSC22D2 TSC22D3 TSPAN2 TSPYL1 TSR1 TST TTC3 TTC31 TTF2 TTL TTLL11 TTLL7 TTPAL TUBA1C TUBD1 TUBG2 TUBGCP6 TUT1 TYMP UBAP2 UBB UBE2E1 UBE2E3 UBE2J1 UBL5 UBR1 UBR3 UBR5 UBXN7 UCHL1 UCK2 UCKL1 UCN UCP2 UGDH ULBP3 ULK1 ULK4 UNC13B UNC93B1 UQCR11 UQCRQ USP13 USP2 USP22 USP25 USP32 USP5 USP9X VASN VAV3 VEGFC VPS25 VPS37A VSNL1 VSTM2L VWA1 WDR26 WDR48 WDR86 WEE1 WFIKKN1 WFIKKN2 WHRN WNT9A XAGE5 XG XPR1 YPEL3 YRDC ZBED6 ZBTB16 ZBTB7B ZC3H12C ZDHHC23 ZDHHC6 ZFAND3 ZFHX4 ZFP36L2 ZFP42 ZHX3 ZIC5 ZNF267 ZNF300 ZNF316 ZNF337 ZNF365 ZNF385A ZNF385B ZNF41 ZNF43 ZNF467 ZNF496 ZNF507 ZNF525 ZNF639 ZNF682 ZNF697 ZNF721 ZNF780A ZNF792 ZNF829 ZNF92 ZSCAN29 ZXDA

Column: elife-79925-supp4.xlsx-supplementary_file_4d-gene
Genes (888): ABI3 ABLIM1 ABTB1 ACADVL ACOX3 ADAM19 ADAM9 ADCK2 ADCY9 ADD3 ADGRB2 ADHFE1 AFAP1L1 AGAP3 AGPAT3 AHCYL2 AKR1B1 AKR7A3 ALDH1L1 ALG13 ALKBH6 ALS2CL AMACR AMD1 AMOT AMOTL1 AMZ2 ANAPC13 ANGPT2 ANKEF1 ANKRD17 ANKRD35 ANKRD44 ANKS1B ANP32E ANXA1 ANXA5 AP1AR APBA3 APH1B APOBEC3C ARHGAP22 ARHGAP28 ARHGEF10 ARHGEF40 ARHGEF9 ARID1B ARID3C ARID4A ARK2N ARL10 ARL4C ARMCX1 ARPIN ARSA ARSJ ARTN ASB1 ASTN1 ATG16L2 ATG7 ATP13A2 ATP13A3 ATP1A1 ATP1B2 ATP2A3 ATP6V1C2 ATP6V1F ATP8B2 ATXN1 AVPI1 BAALC BACH2 BAG5 BATF3 BCAM BCKDHB BCL9L BCR BEND3 BET1 BGN BLZF1 BMAL2 BMP1 BNIP2 BPNT1 BRD2 BRICD5 BRME1 BTN3A2 C1GALT1C1 C1QTNF5 C1QTNF8 C1orf198 C1orf21 C2CD4D C2orf72 C2orf92 C6orf120 CA11 CA12 CAB39 CACNA1G CACNA1H CACNA2D4 CACNB1 CACNB2 CACNB3 CAMK2A CAMK2D CAMK2G CAMTA2 CAPN14 CARD10 CARD19 CARM1 CAST CBY1 CC2D1A CCDC14 CCDC148 CCDC57 CCDC77 CCDC9 CCDC93 CCP110 CD300A CD4 CD80 CD8A CDC42EP4 CDCA5 CDH11 CDK1 CDKN3 CDYL CELSR1 CENPP CEP350 CEP57 CFAP210 CFAP43 CHADL CHD3 CHFR CHPF CHPF2 CHRDL1 CHRDL2 CHRNA10 CIC CIMIP2B CLCF1 CLCN3 CLDN15 CLIP4 CLK1 CMTM3 CNOT3 COBL COG5 COL1A1 COL1A2 COL8A1 COX4I1 CP CPN2 CPQ CRABP2 CREBBP CROCC CROT CRYBG1 CSGALNACT2 CSNK1D CSNK1E CSRP1 CSTPP1 CTPS2 CWC15 CX3CL1 CXXC4 CYC1 CYP1B1 CYYR1 DAB2 DAB2IP DAPP1 DBF4B DBNL DCN DEF6 DEK DEPP1 DERL1 DHCR24 DHFR DHRS4L2 DIRAS1 DLD DLGAP5 DMP1 DNAJC18 DNTTIP1 DOCK9 DOHH DPF3 DPT DPYSL2 DTX4 DUS1L DVL2 DYNC1H1 DYNC2I2 EBF2 ECHDC3 ECM2 EDIL3 EEF1D EFNA3 EFR3A EGF EGFR ELF2 ELK1 ELN ELOC EMP3 EN1 ENO2 ENOX1 ENTPD3 ENTPD6 EPHB4 ERGIC1 EVA1B EXTL1 EZR F11R F2RL1 FAM111B FAM114A1 FAM131C FAM161A FAM168A FAM180A FAM241A FAM3A FAM76B FAM91A1 FANCE FBLIM1 FBLN5 FBXL2 FBXL22 FBXL8 FBXO27 FBXO43 FBXO44 FBXO9 FBXW9 FDFT1 FGD5 FGF9 FHOD3 FIBCD1 FIBIN FIGNL1 FJX1 FKBP5 FKBP9 FLI1 FLOT2 FMNL2 FOXJ2 FOXS1 FRMD7 FST FSTL1 FUT4 FYTTD1 FZD10 FZD2 GALT GAS2L1 GATB GATM GDI1 GDPD5 GEMIN5 GFM1 GHR GLIPR2 GLRX2 GLRX3 GLUL GLYR1 GNG5 GOLGA2 GPC1 GPC3 GPC6 GPR153 GPRASP1 GPRASP2 GPRC5B GPRC5C GPS1 GPSM1 GRAMD2B GRIK5 GRIN2D GSTO2 GSTT2 GTPBP3 HADH HAND2 HAPLN2 HASPIN HAUS7 HEATR1 HEG1 HELB HES6 HFE HHAT HHIP HIF1AN HIPK1 HIVEP1 HLF HMCN1 HMGB2 HNRNPDL HNRNPLL HNRNPUL1 HS3ST1 HSD17B12 HSF4 HSPA1A HSPA6 IAH1 IGFBP6 IGFBP7 IGSF3 IGSF5 IHH IKZF4 IL17RC IL20RB IL2RG ILKAP INAFM1 ING5 INPP5B INSR INTU IP6K3 IQSEC1 IRAK3 IRF3 ITGA1 ITGA10 ITM2C ITPK1 ITSN2 JAK2 JAZF1 JCAD JMJD1C JMJD4 KAT5 KBTBD8 KCNB1 KCNG3 KCNIP2 KCNJ15 KCNK1 KCNK4 KCNMB2 KCNQ5 KDM2B KDM5A KIAA0513 KIAA1614 KIF1A KIF26B KIF7 KLHL2 KLHL22 KLHL25 KLHL5 LAMA1 LAMA3 LAMA4 LARP1 LAYN LBR LCNL1 LDB3 LDLRAD3 LEKR1 LGMN LIF LIMA1 LIMS2 LIN7C LMNB1 LMNTD2 LMOD3 LPAR1 LPAR4 LRCH1 LRMDA LRP5 LRRC17 LRRC8D LRRN1 LSM14B LYG1 LYPD1 LYPD6 M1AP MAD1L1 MAFK MAGED1 MAGEL2 MAN1C1 MAP1LC3C MAPK10 MAPK3 MAPRE2 MATCAP1 MBOAT1 MBP MCAM MCM3 MCMBP MCRIP1 MEAF6 MED12L MEF2C MEGF10 MEIS1 MEOX2 METTL4 MFAP2 MFSD12 MGST2 MIDEAS MINDY1 MINK1 MLLT11 MLPH MNMIP1 MNT MPHOSPH8 MRNIP MRPL23 MRPL3 MRPL44 MSANTD3 MSH5 MSL1 MTOR MTSS1 MVP MXI1 MYC MYL11 MYL3 MYO1B MYOM1 MYSM1 NAP1L1 NAPRT NAT14 NAV1 NCBP2 NCOA2 NDRG3 NDUFA12 NDUFA13 NDUFB9 NDUFS2 NEDD4L NEIL2 NEURL4 NFIC NFYB NHLRC2 NINJ1 NISCH NLRP2 NOLC1 NOP16 NPAS3 NPB NPDC1 NPTX1 NR3C1 NRCAM NRK NRROS NSMCE1 NT5E NUAK1 NUDT14 NUFIP2 NXNL2 OAF OAT OFD1 OGFOD1 OLA1 OLFML2B ORM2 OSBPL7 OSMR OTOG P4HTM PAK3 PAM PAM16 PAMR1 PAPLN PARP6 PATZ1 PC PCCA PCDH10 PCSK4 PCSK6 PCSK9 PDE10A PDE11A PDE4B PDE4D PDE8B PDK3 PDK4 PDXDC1 PDZD2 PELP1 PER2 PEX11G PEX13 PFDN2 PHACTR4 PHRF1 PIAS3 PIH1D1 PIK3IP1 PINK1 PIP5KL1 PIR PITPNM3 PKD1 PKMYT1 PLEKHA1 PLEKHF1 PLEKHG6 PLEKHH3 PLPP6 PLTP PLXNB1 PNMA3 PNMT POLD1 POLDIP3 POMT1 POSTN POU2AF3 POU3F1 PPFIA3 PPIF PPP1CC PPP1R35 PPP1R9B PPP5C PRCD PREB PRELID1 PRKG2 PRMT2 PRMT9 PROCA1 PRPF8 PRPS1 PRR7 PRSS12 PRSS16 PRSS53 PSD4 PSMA3 PSMA6 PSMD1 PSMD14 PSME4 PSMG4 PSTPIP2 PTGDS PTGIS PTP4A1 PTPRJ PTPRK PTS PTTG1 PVR PYCR3 QPRT RAB10 RAD9A RAI1 RAPGEF5 RASAL2 RBMS1 RBP4 RCC1 RDH5 REEP2 RERG RGS12 RGS20 RGS22 RGS4 RHBDD1 RHBDF1 RHOC RHOD RILPL1 RIMKLB RIN1 RIPK4 RIPOR3 RNF19A ROPN1B ROR2 RPL10 RPL35 RPP25L RPS6KA5 RRAS RRS1 RTEL1 RTKN RTL5 RTN2 RUSF1 S100A1 S100A2 S100Z S1PR1 SACK1G SAMD10 SAMD15 SAP30 SARM1 SAT2 SATB1 SBNO1 SCD5 SCNN1A SCRG1 SDHAF3 SEC23IP SEC24A SEC31B SEMA4G SENP2 SERGEF SERINC5 SERPINA3 SERPINF1 SERPING1 SEZ6L2 SGMS2 SHROOM4 SIN3B SIRT5 SIX1 SIX4 SKI SLC12A4 SLC15A2 SLC22A23 SLC25A23 SLC25A29 SLC29A2 SLC38A5 SLC43A2 SLC45A1 SLC4A4 SLC7A5 SLC8A1 SLCO4A1 SLPI SMAD1 SMAD6 SMARCC1 SMARCD2 SMCO4 SNAI1 SNAPC3 SNORC SNTB2 SNX19 SORCS2 SOX18 SOX6 SPAG16 SPARCL1 SPIDR SPP1 SPR SPRY1 SQLE SRPK2 SRRT SSC5D ST3GAL1 ST3GAL2 ST6GALNAC2 ST8SIA4 STAT1 STAT6 STBD1 STIM1 STK10 STK11IP STK26 STMN3 STON2 STOX2 STRAP STRN STX1B STXBP6 SVEP1 SYNE3 SYT11 SYT12 TAB2 TACC1 TADA1 TAL1 TARBP1 TBC1D22A TBCEL TBX2 TCEA2 TCEAL4 TCF4 TCP11L2 TEKTIP1 TESC TGFBR1 TGFBR2 TIGAR TLCD2 TLE2 TLR5 TM4SF1 TMBIM1 TMED8 TMEM109 TMEM131L TMEM141 TMEM14C TMEM158 TMEM165 TMEM170B TMEM184A TMEM200B TMEM44 TMEM50B TMEM54 TMEM86A TMEM87B TMEM97 TMPRSS5 TMSB4X TNC TNFAIP2 TNK2 TNNC1 TNPO1 TNRC18 TNRC6A TOM1L1 TOMM22 TOR1AIP2 TOX2 TOX4 TPGS1 TPM1 TPST1 TRA2A TRAF1 TRAF5 TRIL TRIM14 TRIM36 TRIM47 TRIM56 TRMT2B TRMT61A TRNP1 TRPV2 TSC22D1 TSKU TSPAN18 TSPAN31 TTC39C TTYH3 TUBA4A TUBB TUSC2 TWIST2 TXN TZMP1 U2AF1L4 UBAC1 UBAC2 UBN1 UBQLN4 USH1C USP20 USP3 USP45 USP54 UTRN VAMP8 VASH1 VCP VKORC1 VPS13B VPS51 VSTM4 WARS2 WDFY3 WDR27 WDR54 WDR6 WDR62 WFDC12 WIPI1 WLS WNT10B WNT3 WWC3 YIPF6 YWHAE ZBED1 ZBTB35 ZBTB47 ZC3H12A ZCCHC2 ZDHHC7 ZFHX3 ZFTA ZFYVE28 ZIC4 ZMAT4 ZMYND8 ZNF114 ZNF169 ZNF195 ZNF22 ZNF275 ZNF286A ZNF32 ZNF335 ZNF354B ZNF358 ZNF385D ZNF395 ZNF443 ZNF486 ZNF565 ZNF585B ZNF709 ZNF83 ZNF853 ZNRF2 ZSCAN16 ZSWIM8
